Paper: PMC7515831 (part 2 of 2)
Source: Rummagene, which extracts columns of genes from supplementary tables. Genes are given as human symbols even where the study used another organism, and not in the table's order.

Column: 41380_2018_264_MOESM16_ESM.xlsx-Sheet2-Unnamed_8
Caption: (evaluated by ANOVA). (Compare with either genetic or phenotypic assessment alone in Supplementary Figure **S5**)  Supplementary Table S4
Genes (24): ANK2, CACNB4, CDH13, CHRM3, CREB5, DCC, ECM2, GDNF, GFRA1, GNAO1, IARS1, IGSF1, ITGAV, ITPR2, LRMDA, NRXN1, NTSR1, OR8J1, OXER1, PDE4D, PLCB4, SIPA1L3, SLC44A5, ZNF540

Column: 41380_2018_264_MOESM16_ESM.xlsx-Sheet2-Unnamed_9
Caption: (evaluated by ANOVA). (Compare with either genetic or phenotypic assessment alone in Supplementary Figure **S5**)  Supplementary Table S4
Genes (19): GJA1, GNAO1, GRM5, IGF1, ITGAV, ITPR2, KCTD1, MAGI2, OR8K1, PIK3R1, PLCB4, PRKN, PSENEN, SHISA6, SLC14A2, SLC35D1, TBC1D1, UNC5C, ZNF571

Column: 41380_2018_264_MOESM16_ESM.xlsx-Sheet2-Unnamed_10
Caption: (evaluated by ANOVA). (Compare with either genetic or phenotypic assessment alone in Supplementary Figure **S5**)  Supplementary Table S4
Genes (19): CREB1, GLRA2, GUCY2F, IGF1, ITGAV, ITPR2, KCNMA1, KYNU, MAGI2, MAOA, MEF2A, MOV10, NRXN1, PDGFB, PLCB4, PPP1R9A, SLC17A8, TMOD2, ZNF573

Column: 41380_2018_264_MOESM16_ESM.xlsx-Sheet2-Unnamed_11
Caption: (evaluated by ANOVA). (Compare with either genetic or phenotypic assessment alone in Supplementary Figure **S5**)  Supplementary Table S4
Genes (14): IGF1, ITPR2, KCNS3, KDM4C, LRTM1, MACROD2, MOV10, MTA3, NOS1, PAPPA, PCSK2, PGLYRP4, RAPGEF4, RGS7

Column: 41380_2018_264_MOESM16_ESM.xlsx-Sheet2-Unnamed_12
Caption: (evaluated by ANOVA). (Compare with either genetic or phenotypic assessment alone in Supplementary Figure **S5**)  Supplementary Table S4
Genes (11): MEF2A, MYH14, NTSR1, PAPPA, PCDH15, PDE4D, PIK3R1, RUNX1, SAMD3, SETBP1, ZNF793

Column: 41380_2018_264_MOESM16_ESM.xlsx-Sheet2-Unnamed_13
Caption: (evaluated by ANOVA). (Compare with either genetic or phenotypic assessment alone in Supplementary Figure **S5**)  Supplementary Table S4
Genes (8): COX7A2L, NOS1, OR10D3, PCDH15, PIK3R1, PLCB4, PPP1R9A, PRKD1

Column: 41380_2018_264_MOESM16_ESM.xlsx-Sheet2-Unnamed_14
Caption: (evaluated by ANOVA). (Compare with either genetic or phenotypic assessment alone in Supplementary Figure **S5**)  Supplementary Table S4
Genes (6): NTRK2, PHLDB2, PLCB4, PRKG1, REG1A, RHOC

Column: 41380_2018_264_MOESM16_ESM.xlsx-Sheet2-Unnamed_15
Caption: (evaluated by ANOVA). (Compare with either genetic or phenotypic assessment alone in Supplementary Figure **S5**)  Supplementary Table S4
Genes (6): PCDH15, PDGFB, PTPRK, RGS7, RXRG, TENM2

Column: 41380_2018_264_MOESM22_ESM.xlsx-Reliable-Unnamed_1
Caption: connect different sets of genes to the same temperament dimension (see also Supplementary Tables S9–**S11**)  Supplementary Table S10
Genes (130): ABCG1, ABHD17C, ABHD2, ADGRD1, ANKEF1, AP4B1, ARL6IP1, BCAT1, BRSK2, CAMTA1, CCDC39, CD300LB, CDC45, CDKL5, CELF2, CHRM3, CHST9, CLDN5, CLMN, COL25A1, COL2A1, CPED1, CRB1, CTNNAL1, CUZD1, CWC15, DCLRE1B, DGKB, DLGAP2, DLL3, DMD, DRP2, EGFL6, EMC1, EMP3, EXOC4, FAM107B, FAM24B, FGD3, FIP1L1, FMNL2, FRMD4A, FYB1, GABRA4, GNAO1, GULP1, HABP2, HHAT, HLCS, IDS, IGSF8, ITGAV, ITIH6, ITPR2, KCNH8, KCNS3, LGALS2, LIPC, LRP1B, MACF1, MAGI2, MAGI3, MCPH1, MCTP2, MKLN1, MOV10, MPRIP, MYLIP, MYO7A, MYPOP, NALF2, NELL1, NPFFR1, NPS, NRXN1, NTSR1, NXN, OSBPL10, OSBPL6, OTOA, PARL, PCSK2, PDE4B, PDE4D, PGLYRP4, PIK3R1, PLEKHG2, PMM2, PNCK, PPFIBP1, PPM1J, PPP1R9A, PRDM5, PRICKLE2, PRKN, PRR20E, PTPN22, PTPRN2, PTPRT, RAB3IL1, RAMP1, RELN, RHOC, RIPOR2, RPS16, RSBN1, RSPO1, RXRG, SAMD12, SHH, SLC14A2, SLC17A8, SLC23A2, SOBP, SORBS2, SPANXA2, SSUH2, SVIL, SYT2, SYTL3, TAPT1, TASL, TBC1D1, TMEM143, TMEM245, UGDH, UTRN, WDR93, ZBTB20, ZNF385D

Column: 41380_2018_264_MOESM15_ESM.xlsx-table_last_x_snps_txt-Unnamed_3
Caption: functions of the genes that distinguish the sets from one another (see Supplementary Table **S4**)  Supplementary Table S3
Genes (567): ABCB7, ABCC4, ABCG1, ABHD17C, ABHD2, ABTB3, ACAD10, ACOXL, ADARB2, ADGRB3, ADGRD1, ADGRG6, AK3, ALDH2, ALDH4A1, ALK, ANK2, ANKEF1, ANKS1B, AP4B1, ARHGAP22, ARHGAP33, ARL6IP1, ARMC3, ARSB, ASIC2, ASTN2, ASXL3, ATP2C2, ATP6V0A2, ATP6V1A, ATXN1, ATXN2, AUTS2, AVEN, BBS9, BCAT1, BCKDHB, BLCAP, BMP7, BMPR1B, BRSK2, C10orf88, C1orf141, C22orf39, C3orf70, C4orf50, CACNA1I, CACNA2D3, CACNB2, CACNB4, CALD1, CAMK1D, CAMTA1, CARMIL1, CAST, CAV2, CCDC148, CCDC191, CCDC91, CD247, CD300LB, CDC45, CDH13, CDH5, CDK13, CDKL5, CELF2, CENPP, CEP85L, CFAP54, CHAT, CHORDC1, CHRM3, CHST9, CIAPIN1, CLDN5, CLMN, CNTLN, CNTNAP5, COL23A1, COL25A1, COL27A1, COL2A1, COL6A3, COL8A1, COX6B1, COX7A2L, CPED1, CPNE2, CPNE9, CRB1, CREB5, CRMP1, CSMD1, CSRNP1, CTNNA3, CTNNAL1, CTTNBP2, CUX2, CUZD1, CWC15, CXADR, CXXC1, CYP2C18, CYP2C9, CYP51A1, CYSLTR1, DAAM1, DAB1, DAPK1, DCC, DCLRE1B, DDRGK1, DDX55, DDX60L, DGKB, DIPK1A, DLG2, DLL3, DMD, DMRT1, DMRT3, DNAI4, DPYD, DRP2, DUSP29, EBF3, ECM2, EFCAB10, EFCAB14, EGFL6, ELFN2, EMC1, EML1, EML4, EMP3, ENTPD1, EOGT, ERC2, ERICH2, ESRRG, EVI5, EXOC4, EYS, F13A1, FAM107B, FAM170A, FAM221A, FAM24B, FARP1, FBXL17, FGD3, FGF12, FHIT, FIP1L1, FMNL2, FPR1, FPR2, FRMD3, FRMD4A, FRMPD4, FSCB, FTMT, FTO, FUT9, FYB1, GABRA4, GAD1, GARIN6, GCOM1, GDNF, GFI1, GFRA1, GIN1, GJA1, GLRA2, GNAO1, GPA33, GPAM, GRM5, GSTZ1, GTF2H3, GUCY2F, GULP1, HAAO, HABP2, HBE1, HBG2, HECTD4, HHAT, HHLA2, HIRA, HLCS, HPCAL1, HSD17B4, HSPB6, IARS1, IDS, IFNAR1, IGF1, IGSF1, IGSF8, IL15RA, IL1RAPL1, INTS8, IQSEC3, ITGAV, ITIH6, ITPR2, IWS1, KAT14, KCNB1, KCNG3, KCNH1, KCNH8, KCNIP4, KCNK6, KCNMA1, KCNN3, KCNS3, KCTD1, KDM4C, KDM4D, KIAA1549L, KIF16B, KLHL6, KSR2, KYNU, LGALS2, LGR6, LIN37, LINGO2, LIPC, LMCD1, LMNTD1, LRMDA, LRP1B, LRRC72, LRRC8C, LRRD1, LRRK2, LRRTM3, LRTM1, LSAMP, LUZP2, LVRN, LYSMD2, MACF1, MACROD2, MAGEA11, MAGI2, MAGI3, MAN1A1, MAPKAPK5, MARCHF1, MATN3, MBD1, MCEE, MCPH1, MCTP2, MDFIC2, MECOM, MEF2A, MEOX1, MGAT3, MIA2, MIER1, MKLN1, MMP14, MOCS1, MOV10, MPRIP, MS4A3, MTA3, MTERF1, MTHFS, MTMR12, MTMR14, MTPAP, MTUS2, MYH13, MYH14, MYLIP, MYO16, MYO5B, MYO7A, MYO7B, MYPOP, MYRFL, MYZAP, NAA25, NAA50, NAALAD2, NALF2, NBPF3, NDUFAF6, NECTIN1, NEDD1, NEDD4, NELL1, NMI, NOL8, NOS1, NOS1AP, NOX4, NPAS3, NPFFR1, NPS, NPSR1, NR3C2, NRXN1, NTN1, NTRK2, NTSR1, NXN, OCM2, OR10D3, OR51D1, OR51E1, OR5AL1, OR5AS1, OR5F1, OR5I1, OR5T3, OR8J1, OR8K1, OR8K3, OR8U3, OSBPL10, OSBPL6, OTOA, OXER1, PAM, PAPPA, PAPPA2, PARD3B, PARK7, PARL, PARP8, PCDH15, PCSK2, PDE4B, PDE4D, PDGFB, PDSS2, PDZD2, PGLYRP4, PGRMC2, PHETA1, PHLDB2, PID1, PIK3R1, PIP4K2A, PIWIL2, PLAC1, PLAGL1, PLCB4, PLCXD2, PLEK, PLEKHG2, PLXNA4, PMM2, PNCK, POMT2, POU2F1, POU6F2, PPARGC1A, PPFIBP1, PPIP5K2, PPM1J, PPP1R9A, PRDM5, PRICKLE2, PRKCB, PRKCE, PRKD1, PRKG1, PRKN, PROSER3, PRR20E, PSENEN, PTPN11, PTPN22, PTPRD, PTPRK, PTPRN2, PTPRS, PTPRT, RAB3IL1, RAB3IP, RALB, RALYL, RAMP1, RAPGEF4, RAPGEF5, RBFOX1, RBM43, RBMS1, RCBTB1, REG1A, RELN, RGS13, RGS7, RHOC, RIMBP2, RIPOR2, RIPPLY3, ROBO2, RPH3A, RPL39L, RPL6, RPS16, RPS6KA2, RSBN1, RSPO1, RTL1, RUNX1, RXRG, SAMD12, SAMD3, SAMD8, SAMTOR, SBSPON, SCRIB, SEC23A, SEMA6D, SETBP1, SGCZ, SGIP1, SH2B3, SHANK2, SHH, SHISA5, SHISA6, SIDT1, SIPA1L3, SKAP2, SLC13A3, SLC14A2, SLC17A8, SLC22A23, SLC23A2, SLC2A9, SLC35B3, SLC35D1, SLC35F1, SLC36A4, SLC44A5, SLC6A12, SLCO3A1, SLCO5A1, SLIT1, SMARCC1, SMG1, SMIM31, SNX16, SOBP, SORBS1, SORBS2, SOSTDC1, SP5, SPAG16, SPANXA1, SPANXA2, SRD5A2, SRL, SRPX, SSUH2, ST20-MTHFS, STK24, STXBP6, SUGCT, SUN1, SUPT5H, SUSD4, SVIL, SYNE1, SYT2, SYTL3, TAB3, TAFA2, TAPT1, TASL, TBC1D1, TBC1D22A, TBCB, TCF15, TCTN2, TENM2, TENM4, TERF1, TFF3, TGFBR3, TGM3, THAP8, THEMIS, TLR8, TMED2, TMED8, TMEM116, TMEM132C, TMEM143, TMEM168, TMEM245, TMEM9, TMOD2, TNFAIP6, TNFAIP8, TOX3, TP53INP1, TRAPPC6B, TRIOBP, TRPM3, TTC28, TTLL11, TUSC3, U2AF1L4, UBAC2, UBL3, UBR4, UFD1, UGDH, UMAD1, UNC13C, UNC5B, UNC5C, UPK1A, USP10, UTP25, UTRN, VN1R2, VN1R4, VPS8, VWA5A, WDR35, WDR62, WDR70, WDR87, WDR93, WDSUB1, XDH, XYLT1, YIF1B, ZBTB20, ZFP30, ZNF30, ZNF345, ZNF383, ZNF385B, ZNF385D, ZNF420, ZNF527, ZNF540, ZNF565, ZNF568, ZNF569, ZNF570, ZNF571, ZNF573, ZNF585A, ZNF585B, ZNF607, ZNF792, ZNF793, ZNF829, ZNF875

Column: 41380_2018_264_MOESM15_ESM.xlsx-table_last_x_snps_txt-Unnamed_15
Caption: functions of the genes that distinguish the sets from one another (see Supplementary Table **S4**)  Supplementary Table S3
Genes (570): ABCB7, ABCC4, ABCG1, ABHD17C, ABHD2, ABTB3, ACAD10, ACOXL, ADARB2, ADGRB3, ADGRD1, ADGRG6, AK3, ALDH2, ALDH4A1, ALK, ANK2, ANKEF1, ANKS1B, AP4B1, ARHGAP22, ARHGAP33, ARL6IP1, ARMC3, ARSB, ASIC2, ASTN2, ASXL3, ATP2C2, ATP6V0A2, ATP6V1A, ATXN1, ATXN2, AUTS2, AVEN, BBS9, BCAT1, BCKDHB, BLCAP, BMP7, BMPR1B, BRSK2, C10orf88, C1orf141, C22orf39, C3orf70, C4orf50, CACNA1I, CACNA2D3, CACNB2, CACNB4, CALD1, CAMK1D, CAMTA1, CARMIL1, CAST, CAV2, CCDC148, CCDC191, CCDC39, CCDC91, CD247, CD300LB, CDC45, CDH13, CDH5, CDK13, CDKL5, CELF2, CENPP, CEP85L, CFAP54, CHAT, CHORDC1, CHRM3, CHST9, CIAPIN1, CLDN5, CLMN, CNTLN, CNTNAP5, COL23A1, COL25A1, COL27A1, COL2A1, COL6A3, COL8A1, COX6B1, COX7A2L, CPED1, CPNE2, CPNE9, CRB1, CREB5, CRMP1, CSMD1, CSRNP1, CTNNA3, CTNNAL1, CTTNBP2, CUX2, CUZD1, CWC15, CXADR, CXXC1, CYP2C18, CYP2C9, CYP51A1, CYSLTR1, DAAM1, DAB1, DAPK1, DCC, DCLRE1B, DDRGK1, DDX55, DDX60L, DGKB, DIPK1A, DLG2, DLGAP2, DLL3, DMD, DMRT1, DMRT3, DNAI4, DPYD, DRP2, DUSP29, EBF3, ECM2, EFCAB10, EFCAB14, EGFL6, ELFN2, EMC1, EML1, EML4, EMP3, ENTPD1, EOGT, ERC2, ERICH2, ESRRG, EVI5, EXOC4, EYS, F13A1, FAM107B, FAM170A, FAM221A, FAM24B, FARP1, FBXL17, FGD3, FGF12, FHIT, FIP1L1, FMNL2, FPR1, FPR2, FRMD3, FRMD4A, FRMPD4, FSCB, FTMT, FTO, FUT9, FYB1, GABRA4, GAD1, GARIN6, GCOM1, GDNF, GFI1, GFRA1, GIN1, GJA1, GLRA2, GNAO1, GPA33, GPAM, GRM5, GSTZ1, GTF2H3, GUCY2F, GULP1, HAAO, HABP2, HBE1, HBG2, HECTD4, HHAT, HHLA2, HIRA, HLCS, HPCAL1, HSD17B4, HSPB6, IARS1, IDS, IFNAR1, IGF1, IGSF1, IGSF8, IL15RA, IL1RAPL1, INTS8, IQSEC3, ITGAV, ITIH6, ITPR2, IWS1, KCNB1, KCNG3, KCNH1, KCNH8, KCNIP4, KCNK6, KCNMA1, KCNN3, KCNS3, KCTD1, KDM4C, KDM4D, KIAA1549L, KIF16B, KLHL6, KSR2, KYNU, LGALS2, LGR6, LIN37, LINGO2, LIPC, LMCD1, LMNTD1, LRMDA, LRP1B, LRRC72, LRRC8C, LRRD1, LRRK2, LRRTM3, LRTM1, LSAMP, LUZP2, LVRN, LYSMD2, MACF1, MACROD2, MAGEA11, MAGI2, MAGI3, MAN1A1, MAPKAPK5, MATN3, MBD1, MCEE, MCPH1, MCTP2, MECOM, MEF2A, MEOX1, MGAT3, MIA2, MIER1, MKLN1, MMP14, MOCS1, MOV10, MPRIP, MS4A3, MTA3, MTERF1, MTHFS, MTMR12, MTMR14, MTPAP, MTUS2, MYH13, MYH14, MYLIP, MYO16, MYO5B, MYO7A, MYO7B, MYPOP, MYRFL, MYZAP, NAA25, NAA50, NAALAD2, NALF2, NBPF3, NDUFAF6, NECTIN1, NEDD1, NEDD4, NELL1, NMI, NOL8, NOS1, NOS1AP, NOX4, NPAS3, NPFFR1, NPS, NPSR1, NR3C2, NRXN1, NTN1, NTRK2, NTSR1, NXN, OCM2, OR10D3, OR51D1, OR51E1, OR5AL1, OR5AS1, OR5F1, OR5I1, OR5T3, OR8J1, OR8K1, OR8K3, OR8U3, OSBPL10, OSBPL6, OTOA, OXER1, PAM, PAPPA, PAPPA2, PARD3B, PARK7, PARL, PARP8, PCDH15, PCSK2, PDE4B, PDE4D, PDGFB, PDSS2, PDZD2, PGLYRP4, PGRMC2, PHETA1, PHLDB2, PID1, PIK3R1, PIP4K2A, PIWIL2, PLAC1, PLAGL1, PLCB4, PLCXD2, PLEK, PLEKHG2, PLXNA4, PMM2, PNCK, POMT2, POU2F1, POU6F2, PPARGC1A, PPFIBP1, PPIP5K2, PPM1J, PPP1R9A, PRDM5, PRICKLE2, PRKCB, PRKCE, PRKD1, PRKG1, PRKN, PROSER3, PRR20E, PSENEN, PTPN11, PTPN22, PTPRD, PTPRK, PTPRN2, PTPRS, PTPRT, RAB3IL1, RAB3IP, RALB, RALYL, RAMP1, RAPGEF4, RAPGEF5, RBFOX1, RBM43, RBMS1, RCBTB1, REG1A, RELN, RFLNA, RGS13, RGS7, RHOC, RIMBP2, RIPOR2, RIPPLY3, ROBO2, RPH3A, RPL39L, RPL6, RPS16, RPS6KA2, RSBN1, RSPO1, RTL1, RUNX1, RXRG, SAMD12, SAMD3, SAMD8, SAMTOR, SBSPON, SCRIB, SEC23A, SEMA6D, SETBP1, SGCZ, SGIP1, SH2B3, SHANK2, SHH, SHISA5, SHISA6, SIDT1, SIPA1L3, SKAP2, SLC13A3, SLC14A2, SLC17A8, SLC22A23, SLC23A2, SLC2A9, SLC35B3, SLC35D1, SLC35F1, SLC36A4, SLC44A5, SLC6A12, SLCO3A1, SLCO5A1, SLIT1, SMARCC1, SMG1, SMIM31, SNX16, SOBP, SORBS1, SORBS2, SOSTDC1, SP5, SPAG16, SPANXA1, SPANXA2, SRD5A2, SRL, SRPX, SSUH2, ST20-MTHFS, STK24, STXBP6, SUGCT, SUN1, SUPT5H, SUSD4, SVIL, SYNE1, SYT2, SYTL3, TAB3, TAFA2, TAPT1, TASL, TBC1D1, TBC1D22A, TBCB, TCF15, TCTN2, TENM2, TENM4, TERF1, TFF3, TGFBR3, TGM3, THAP8, THEMIS, TLR8, TMED2, TMED8, TMEM116, TMEM132C, TMEM143, TMEM168, TMEM245, TMEM9, TMOD2, TNFAIP6, TNFAIP8, TOX3, TP53INP1, TRAPPC6B, TRIOBP, TRPM3, TSPAN7, TTC28, TTLL11, TUSC3, U2AF1L4, UBAC2, UBL3, UBR4, UBXN6, UFD1, UGDH, UMAD1, UNC13C, UNC5B, UNC5C, UPK1A, USP10, UTP25, UTRN, VN1R2, VN1R4, VPS8, VWA5A, WDR35, WDR62, WDR70, WDR87, WDR93, WDSUB1, XDH, XYLT1, YIF1B, ZBTB20, ZFP30, ZNF30, ZNF345, ZNF383, ZNF385B, ZNF385D, ZNF420, ZNF503, ZNF527, ZNF540, ZNF565, ZNF568, ZNF569, ZNF570, ZNF571, ZNF573, ZNF585A, ZNF585B, ZNF607, ZNF792, ZNF793, ZNF829, ZNF875

Column: 41380_2018_264_MOESM15_ESM.xlsx-table_last_x_snps_txt-Unnamed_17
Caption: functions of the genes that distinguish the sets from one another (see Supplementary Table **S4**)  Supplementary Table S3
Genes (567): ABCB7, ABCC4, ABCG1, ABHD17C, ABHD2, ABTB3, ACAD10, ACOXL, ADARB2, ADGRB3, ADGRD1, ADGRG6, AK3, ALDH2, ALDH4A1, ALK, ANK2, ANKEF1, ANKS1B, AP4B1, ARHGAP22, ARHGAP33, ARL6IP1, ARMC3, ARSB, ASIC2, ASTN2, ASXL3, ATP2C2, ATP6V0A2, ATP6V1A, ATXN1, ATXN2, AUTS2, AVEN, BBS9, BCAT1, BCKDHB, BLCAP, BMP7, BMPR1B, BRSK2, C10orf88, C1orf141, C22orf39, C3orf70, C4orf50, CACNA1I, CACNA2D3, CACNB2, CACNB4, CALD1, CAMK1D, CAMTA1, CARMIL1, CAST, CAV2, CCDC148, CCDC191, CCDC39, CCDC91, CD247, CD300LB, CDC45, CDH13, CDH5, CDK13, CDKL5, CELF2, CENPP, CEP85L, CFAP54, CHAT, CHORDC1, CHRM3, CHST9, CIAPIN1, CLDN5, CLMN, CNTLN, CNTNAP5, COL23A1, COL25A1, COL27A1, COL2A1, COL6A3, COL8A1, COX6B1, COX7A2L, CPED1, CPNE2, CPNE9, CRB1, CREB5, CRMP1, CSMD1, CSRNP1, CTNNA3, CTNNAL1, CTTNBP2, CUX2, CUZD1, CWC15, CXADR, CXXC1, CYP2C18, CYP2C9, CYP51A1, CYSLTR1, DAAM1, DAB1, DAPK1, DCC, DCLRE1B, DDRGK1, DDX55, DDX60L, DGKB, DIPK1A, DLG2, DLL3, DMD, DMRT1, DMRT3, DNAI4, DPYD, DRP2, DUSP13B, DUSP29, EBF3, ECM2, EFCAB10, EFCAB14, EGFL6, ELFN2, EMC1, EML1, EML4, EMP3, ENTPD1, EOGT, ERC2, ERICH2, ESRRG, EVI5, EXOC4, EYS, F13A1, FAM107B, FAM170A, FAM221A, FAM24B, FARP1, FBXL17, FGD3, FGF12, FHIT, FIP1L1, FMNL2, FPR1, FPR2, FRMD3, FRMD4A, FRMPD4, FSCB, FTMT, FTO, FUT9, FYB1, GABRA4, GAD1, GARIN6, GCOM1, GDNF, GFI1, GFRA1, GIN1, GJA1, GLRA2, GNAO1, GPA33, GPAM, GRM5, GSTZ1, GTF2H3, GUCY2F, GULP1, HAAO, HABP2, HBE1, HBG2, HECTD4, HHAT, HHLA2, HIRA, HLCS, HPCAL1, HSD17B4, HSPB6, IARS1, IDS, IFNAR1, IGF1, IGSF1, IGSF8, IL15RA, IL1RAPL1, INTS8, IQSEC3, ITGAV, ITIH6, ITPR2, IWS1, KAT14, KCNB1, KCNG3, KCNH1, KCNH8, KCNIP4, KCNK6, KCNMA1, KCNN3, KCNS3, KCTD1, KDM4C, KDM4D, KIAA1549L, KIF16B, KLHL6, KSR2, KYNU, LGALS2, LGR6, LIN37, LINGO2, LIPC, LMCD1, LMNTD1, LRMDA, LRP1B, LRRC72, LRRC8C, LRRD1, LRRK2, LRRTM3, LRTM1, LSAMP, LUZP2, LYSMD2, MACF1, MACROD2, MAGEA11, MAGI2, MAGI3, MAN1A1, MAPKAPK5, MARCHF1, MATN3, MBD1, MCEE, MCPH1, MCTP2, MECOM, MEF2A, MEOX1, MGAT3, MIER1, MKLN1, MMP14, MOCS1, MOV10, MPRIP, MS4A3, MTA3, MTERF1, MTHFS, MTMR12, MTMR14, MTPAP, MTUS2, MYH13, MYH14, MYLIP, MYO16, MYO5B, MYO7A, MYO7B, MYPOP, MYRFL, MYZAP, NAA25, NAA50, NAALAD2, NALF2, NBPF3, NDUFAF6, NECTIN1, NEDD1, NEDD4, NELL1, NMI, NOL8, NOS1, NOS1AP, NOX4, NPAS3, NPFFR1, NPS, NPSR1, NR3C2, NRXN1, NTN1, NTRK2, NTSR1, NXN, OCM2, OR10D3, OR51D1, OR51E1, OR5AL1, OR5AS1, OR5F1, OR5I1, OR5T3, OR8J1, OR8K1, OR8K3, OR8U3, OSBPL10, OSBPL6, OTOA, OXER1, PAM, PAPPA, PAPPA2, PARD3B, PARK7, PARL, PARP8, PCDH15, PCSK2, PDE4B, PDE4D, PDGFB, PDSS2, PDZD2, PGLYRP4, PGRMC2, PHETA1, PHLDB2, PID1, PIK3R1, PIP4K2A, PIWIL2, PLAC1, PLAGL1, PLCB4, PLCXD2, PLEK, PLEKHG2, PLXNA4, PMM2, PNCK, POMT2, POU2F1, POU6F2, PPARGC1A, PPFIBP1, PPIP5K2, PPM1J, PPP1R9A, PRDM5, PRICKLE2, PRKCB, PRKCE, PRKD1, PRKG1, PRKN, PROSER3, PRR20E, PSENEN, PTPN11, PTPN22, PTPRD, PTPRK, PTPRN2, PTPRS, PTPRT, RAB3IL1, RAB3IP, RALB, RALYL, RAMP1, RAPGEF4, RAPGEF5, RBFOX1, RBM43, RBMS1, RCBTB1, REG1A, RELN, RFLNA, RGS13, RGS7, RHOC, RIMBP2, RIPOR2, RIPPLY3, ROBO2, RPH3A, RPL39L, RPL6, RPS16, RPS6KA2, RSBN1, RSPO1, RTL1, RUNX1, RXRG, SAMD12, SAMD3, SAMD8, SAMTOR, SBSPON, SCRIB, SEC23A, SEMA6D, SETBP1, SGCZ, SGIP1, SH2B3, SHANK2, SHH, SHISA5, SHISA6, SIDT1, SIPA1L3, SKAP2, SLC13A3, SLC14A2, SLC17A8, SLC22A23, SLC23A2, SLC2A9, SLC35B3, SLC35D1, SLC35F1, SLC36A4, SLC44A5, SLC6A12, SLCO3A1, SLCO5A1, SLIT1, SMARCC1, SMG1, SMIM31, SNX16, SOBP, SORBS1, SORBS2, SOSTDC1, SP5, SPAG16, SPANXA1, SPANXA2, SRD5A2, SRL, SRPX, SSUH2, ST20-MTHFS, STK24, STXBP6, SUGCT, SUN1, SUPT5H, SUSD4, SVIL, SYNE1, SYT2, SYTL3, TAB3, TAFA2, TAPT1, TASL, TBC1D1, TBC1D22A, TBCB, TCF15, TCTN2, TENM2, TENM4, TERF1, TFF3, TGFBR3, TGM3, THAP8, THEMIS, TLR8, TMED2, TMED8, TMEM116, TMEM132C, TMEM143, TMEM168, TMEM245, TMEM9, TMOD2, TNFAIP6, TNFAIP8, TOX3, TP53INP1, TRAPPC6B, TRIOBP, TRPM3, TTC28, TTLL11, TUSC3, U2AF1L4, UBAC2, UBL3, UBR4, UFD1, UGDH, UMAD1, UNC13C, UNC5B, UNC5C, UPK1A, USP10, UTP25, UTRN, VN1R2, VN1R4, VPS8, VWA5A, WDR35, WDR62, WDR70, WDR87, WDR93, WDSUB1, XDH, XYLT1, YIF1B, ZBTB20, ZFP30, ZNF30, ZNF345, ZNF383, ZNF385B, ZNF385D, ZNF420, ZNF527, ZNF540, ZNF565, ZNF568, ZNF569, ZNF570, ZNF571, ZNF573, ZNF585A, ZNF585B, ZNF607, ZNF792, ZNF793, ZNF829, ZNF875
